Paper: PMC13178649
Gene lists read by software from the paper's tables and supplementary files (Rummagene). Names were converted to human gene symbols, whatever the organism studied; row order is not kept.

Column: jci-136-190954-s093.xlsx-Fig_1D-Unnamed_1
Genes (28): EN1, CCK, LMX1A, PAX6, PITX2, SLC6A3, CALB1, NDNF, SIX1, WNT1, NR4A2, LMO3, SLC17A7, SLC18A2, MKI67, PITX3, GBX2, OTX2, POU4F1, ALDH1A1, FOXA2, SIM1, PHOX2A, TH, SLC17A6, SOX6, BARHL1, SMN1
